Paper: PMC5549695 (part 3 of 3)
Source: Rummagene, which extracts columns of genes from supplementary tables. Genes are given as human symbols even where the study used another organism, and not in the table's order.

Column: pone.0181642.s006.xlsx-Sheet2-Unnamed_18
Genes (19): ACVR1, AKT1, BMPR1B, BRAF, CDC42BPB, CHUK, IKBKB, ILK, IRAK1, MAP2K1, MAP2K3, MAP2K4, MAP2K6, PRKCA, PRKCE, RAF1, ROCK1, SRC, WEE2

Column: pone.0181642.s006.xlsx-Sheet2-Unnamed_20
Genes (20): ACVR1, AKT1, BMPR1B, BRAF, CDC42BPB, CHUK, IKBKB, ILK, IRAK1, MAP2K1, MAP2K3, MAP2K4, MAP2K6, MAPKAPK5, PRKCA, PRKCE, RAF1, ROCK1, SRC, WEE2

Column: pone.0181642.s006.xlsx-Sheet2-Unnamed_21
Genes (323): ABL1, ACVR1, ACVR2A, ACVRL1, AKT1, AKT3, ALPK3, ALX3, ALX4, ANKK1, ARAF, ARID1B, ARX, AXL, BAD, BARX2, BRAF, BRSK1, BRSK2, BUB1B, CAMK1D, CAMK1G, CAMK2D, CAMKK1, CASK, CD4, CDC37, CDC42BPB, CDC42BPG, CDC7, CDK11B, CDK12, CDK13, CDK14, CDK18, CDK3, CDK6, CDK8, CDKL2, CDKN3, CILK1, COQ8B, CSF1R, CSK, CSNK1A1L, CSNK1E, CSNK1G3, CSNK2A1, CUX1, CUX2, DAPK2, DMPK, DSTYK, EGFR, EN1, EPAS1, EPHA1, EPHA4, EPHA5, EPHB1, EPHB4, EPM2A, ERBB2, ERN2, FES, FGFR4, FLT1, FLT3, FYN, GAK, GRK1, GRK3, GRK7, GSK3A, HIF1A, HIPK1, HIPK2, HMGB1, HNF1B, HOXA10, HOXA11, HOXA13, HOXA2, HOXA3, HOXA4, HOXA5, HOXA7, HOXA9, HOXB1, HOXB13, HOXB4, HOXB6, HOXB8, HOXC13, HOXD1, HOXD11, HOXD12, HOXD13, HOXD4, HOXD9, HSP90AB1, HSPA4, HUNK, IKBKE, ILK, INSR, INSRR, IRAK1, IRAK2, IRAK3, IRAK4, ISL1, JAK3, JUN, KALRN, KSR1, KSR2, LATS1, LATS2, LCK, LHX1, LHX3, LRRK1, LRRK2, MAFB, MAK, MAP2K3, MAP2K4, MAP3K1, MAP3K10, MAP3K11, MAP3K13, MAP3K14, MAP3K15, MAP3K2, MAP3K20, MAP3K3, MAP3K6, MAP3K7, MAP4K1, MAP4K3, MAPK1, MAPK10, MAPK12, MAPK14, MAPK15, MAPK3, MAPK4, MAPK6, MAPK7, MAPK8, MAPK9, MAPKAPK3, MAPKAPK5, MARK1, MARK2, MAST1, MAST3, MASTL, MATK, MEIS2, MELK, MET, MKKS, MKNK1, MNX1, MOS, MTA1, MTMR1, MTMR2, MTSS1, MYLK4, MYOD1, NBR1, NCOR2, NEK11, NEK4, NEK9, NFE2L1, NFE2L3, NKX2-1, NKX2-5, NKX2-8, NKX3-2, NLK, NTRK2, NTRK3, NUAK2, ONECUT1, ONECUT2, OTX1, OTX2, PAK3, PAK4, PAK6, PARD6A, PASK, PAX3, PAX6, PAX7, PAX8, PBK, PBX1, PBX2, PBX3, PBX4, PDGFRA, PDPK1, PDRG1, PFDN2, PHKG1, PHKG2, PIM1, PITX2, PKN3, PKNOX1, PLK4, PLK5, PML, PNCK, POLR2L, PPFIA1, PPFIA2, PPFIA3, PRKAA1, PRKCA, PRKCE, PRKCI, PRKCQ, PRKCZ, PRKD3, PRKG1, PROP1, PRP4K, PRRX2, PSKH2, PTEN, PTK7, PTP4A2, PTP4A3, PTPN1, PTPN18, PTPN20, PTPN21, PTPN22, PTPRA, PTPRC, PTPRE, PTPRF, PTPRG, PTPRK, PTPRN, PTPRN2, PTPRO, PTPRQ, PTPRR, PTPRS, PTPRT, PTPRU, RAF1, RAX, RET, RHOXF2, RIPK4, ROCK1, ROCK2, RPS6KA2, RPS6KA4, RPS6KA6, RPS6KB2, RPS6KC1, SBK2, SIK1, SIK2, SIX1, SIX3, SMAD1, SMAD5, SMARCA5, SMARCC1, SMARCC2, SQSTM1, SRC, SRPK1, STAT3, STK17B, STK24, STK32B, STK33, STK40, TAOK1, TAOK2, TBK1, TBPL1, TCF3, TLK2, TLX1, TLX2, TLX3, TNIK, TRIO, TRPM6, TSHZ1, TSHZ2, TSHZ3, TSSK4, TTBK2, UHMK1, ULK4, VAX2, VRK1, WEE2, WNK1, WNK2, YES1, YWHAB, YWHAE, YWHAG, YWHAH, YWHAQ, YWHAZ, ZAP70, ZFHX3

Column: pone.0181642.s006.xlsx-Sheet2-Unnamed_22; pone.0181642.s006.xlsx-Sheet2-Unnamed_24; pone.0181642.s006.xlsx-Sheet2-Unnamed_28; pone.0181642.s006.xlsx-Sheet2-Unnamed_32; pone.0181642.s006.xlsx-Sheet2-Unnamed_36; and 1 more
Genes (15): ACVR1, AKT1, BRAF, CDC42BPB, ILK, IRAK1, MAP2K3, MAP2K4, MAPKAPK5, PRKCA, PRKCE, RAF1, ROCK1, SRC, WEE2

Column: pone.0181642.s006.xlsx-Sheet2-Unnamed_25
Genes (413): ABCA1, ABCB1, ABL1, ACAN, ACHE, ADSL, AGRN, AHCY, AHCYL1, AKT1, ALX4, ANOS1, ANXA2, APP, APRT, AR, BARX1, BARX2, BGN, BMAL1, BMP2, BMP4, BRCA1, BSG, BTK, CAV3, CAVIN1, CBFB, CCND1, CCND2, CD28, CD36, CD4, CD40, CDH1, CDH5, CDK4, CDKN1A, CDKN1B, CDKN1C, CDKN2A, CDKN2C, CDKN2D, CDX2, CHAD, CHDH, CHI3L1, CLEC3A, CLIC1, CLIC4, CNTNAP1, COL10A1, COL11A2, COL12A1, COL13A1, COL14A1, COL15A1, COL16A1, COL17A1, COL18A1, COL19A1, COL1A1, COL1A2, COL23A1, COL24A1, COL27A1, COL2A1, COL3A1, COL4A1, COL4A2, COL4A3, COL4A4, COL4A5, COL4A6, COL5A1, COL5A2, COL5A3, COL6A1, COL6A3, COL7A1, COL8A1, COL8A2, COL9A1, COL9A2, COL9A3, COLQ, COMP, COPB1, CREBBP, CRX, CSK, CTBP1, CTHRC1, CYC1, DACH1, DACH2, DAG1, DLL1, DLX3, DLX5, DMRT1, DMTF1, DNM1, DPP4, DST, DYSF, EDNRB, EFEMP2, EGFR, EMILIN1, EMILIN2, EMX1, EN2, EP300, ERBB2, ERBIN, ESR1, EYA1, EYA2, EYA3, EYA4, EZR, FAHD1, FBLN1, FBLN2, FBN1, FBN2, FBN3, FLOT1, FLOT2, FLRT1, FLRT2, FLRT3, FN1, FOXC1, FOXI1, FOXN1, FOXO1, FOXO3, FOXO4, FYN, GATA1, GATA2, GATA3, GATA4, GATA5, GATA6, GBX1, GBX2, GCM2, GDA, GJA1, GJA3, GJB2, GLI3, GMNN, GMPS, GOSR2, GRK2, GRK5, HAND1, HAND2, HDAC1, HDAC2, HES6, HEY2, HMOX1, HMX3, HNF1B, HNF4A, HOXA11, HOXD12, HPRT1, HRAS, HSPG2, ICAM2, IGFBP3, ILK, IMPG1, IMPG2, INSR, IRS1, ISL1, ITPR3, KDR, KLF5, KRT10, KRT14, LAMA1, LAMA2, LAMA3, LAMA4, LAMA5, LAMB1, LAMB2, LAMB3, LAMC1, LAMC3, LBX1, LDLR, LHX1, LHX2, LHX6, LHX8, LMX1B, LOX, LRP1, LRP10, LRP2, LRP3, LUM, MALL, MAPK3, MAT2A, MATN1, MATN3, MCAT, MECOM, MEIS1, MEOX1, MEOX2, MFAP2, MFAP5, MGP, MITF, MMP11, MMP14, MRI1, MSX1, MSX2, MT-CYB, MTA1, MUC2, MUC4, MUC5AC, MYB, MYC, MYF5, MYLIP, MYO9B, MYOD1, MYOG, NCK1, NCOR1, NCOR2, NELL2, NEU3, NEUROG1, NF2, NGFR, NID1, NID2, NKX2-1, NKX2-5, NKX3-1, NME1-NME2, NMRK2, NOS1, NOS2, NOS3, NOSTRIN, NPC1, NPC1L1, NR2F2, NTRK1, NXF1, OLR1, ONECUT1, ONECUT2, ONECUT3, OPTC, OTX1, OTX2, OXSM, OXTR, PAX1, PAX2, PAX3, PAX6, PAX7, PAX8, PAX9, PBX1, PCNA, PDGFRA, PDX1, PGM5, PHOX2A, PITX2, PITX3, PLAA, PLD1, PNP, PNPT1, POLR2L, POSTN, POU1F1, POU2F2, POU3F3, POU4F1, PPIL1, PRELP, PRKCG, PRNP, PROX1, PROX2, PRRX2, PTGS1, PTGS2, PTK2, PTPN1, QPRT, RAB5A, RAC1, RAF1, RASA1, RAX, RB1, RHOA, RTCB, RUNX1, RUNX1T1, RUNX3, S1PR1, SALL1, SCARB1, SCP2, SEC61A1, SEC61A2, SFTPD, SGCE, SHC1, SHH, SIRT5, SIX3, SIX4, SIX5, SKIL, SLIT3, SMAD1, SMAD4, SMARCA5, SMARCC1, SMARCC2, SNAP23, SNAPC4, SNAPIN, SOCS1, SORL1, SOX10, SOX9, SP1, SPARC, SRC, SRF, SRM, SRP54, STOM, STOML3, STRN4, TBX2, TBX20, TBX5, TCF4, TECTA, TERF2, TERF2IP, TFEB, TFPI2, TFRC, TGFBI, TGFBR1, THBS1, THBS2, THBS3, THBS4, TIMP3, TLE4, TLE5, TLX1, TLX2, TLX3, TNFRSF1B, TNR, TPD52, TRADD, TRAF6, TRPC1, TSHZ1, TSHZ2, TSHZ3, TTR, TYR, UMPS, USH2A, UTRN, VAV1, VAX2, VCAN, VEGFA, VENTX, VLDLR, VSX2, WNT2, WT1, ZBTB32, ZFPM1, ZFYVE9, ZNF202, ZNF24, ZNF263, ZNF274, ZNF396

Column: pone.0181642.s006.xlsx-Sheet2-Unnamed_29
Genes (504): ABCE1, ACE2, ACTN3, ADA, ADA2, ADAM10, ADAM15, ADAM17, ADAM21, ADAM8, ADAM9, ADAMDEC1, ADAMTS1, ADAMTS10, ADAMTS12, ADAMTS13, ADAMTS14, ADAMTS15, ADAMTS16, ADAMTS17, ADAMTS18, ADAMTS19, ADAMTS2, ADAMTS20, ADAMTS3, ADAMTS4, ADAMTS5, ADAMTS6, ADAMTS7, ADAMTS8, ADAMTS9, ADAMTSL1, ADAMTSL2, ADAMTSL3, ADAMTSL4, ADAMTSL5, AFDN, AGXT2, AIFM1, AIFM2, AIFM3, ALYREF, AMBP, AMPD2, AMPD3, ANAPC11, ANK1, ANK2, ANPEP, AQR, ARAF, ARF3, ARF4, ARF5, ARF6, ARID4B, ARL1, ARL8B, ASTL, ATIC, ATRX, BCL2, BLVRA, BLVRB, BMP1, BRAF, BRAP, BRCA1, C5, CABP1, CACNA1A, CACNA1B, CACNA1D, CACNA1E, CACNA1F, CACNA1G, CACNA1H, CACNA1I, CACNA1S, CACNA2D1, CACNA2D2, CACNA2D4, CACNB1, CACNB3, CACNB4, CACNG1, CACNG2, CACNG3, CACNG4, CACNG6, CACNG7, CACNG8, CACTIN, CALM3, CARM1, CBX1, CBX5, CBX8, CDA, CDC40, CDC5L, CDH15, CDH19, CDH2, CDH6, CDH7, CDH8, CDH9, CDK5, CDK5R1, CENPA, CHD1, CHD2, CHD3, CHD4, CHD5, CHD6, CHD7, CHFR, CIRBP, CLMN, CNGA2, CNGA3, CNGB3, COL6A1, COL6A2, COL7A1, COPB1, COPG1, COQ3, CORO2A, CPSF6, CRADD, CREBBP, CRMP1, CRNKL1, CWC15, CWC22, CYTH1, CYTH2, CYTH3, DCP1A, DCP2, DDX17, DDX23, DDX41, DDX5, DDX6, DECR1, DECR2, DHODH, DHX15, DHX38, DHX8, DLD, DPYS, DPYSL3, DZIP3, E2F1, ECEL1, EEF1AKMT2, EFTUD2, EIF4A3, ELP3, EMD, ENPEP, ERAP1, ERCC1, ERCC4, ESR1, ESR2, ESS2, ETFDH, EXOSC6, FADD, FAS, FASN, FMO1, FMO2, FMO3, FMO4, FMO5, GDAP2, GMPS, GNAZ, GNB1, GOLGA5, GPI, GRIA2, GRIN1, GRIN2A, GSR, HCN2, HCN4, HOOK1, HRAS, ILF2, INTS1, ISY1, ITIH1, ITIH4, ITIH5, ITPR1, KAT8, KCNA1, KCNA10, KCNA2, KCNA3, KCNA4, KCNA5, KCNA6, KCNA7, KCNB1, KCNB2, KCNC1, KCNC2, KCNC3, KCNC4, KCND1, KCND2, KCND3, KCNF1, KCNG1, KCNG2, KCNG3, KCNG4, KCNH1, KCNH2, KCNH4, KCNMA1, KCNQ1, KCNQ2, KCNQ3, KCNQ4, KCNQ5, KCNS1, KCNS2, KCNS3, KCNV1, KCNV2, KDM4A, KEL, KNG1, KRAS, KSR1, KSR2, LASP1, LBR, LIAS, LMNA, LNPEP, LNX1, LSM2, LSM4, LSM7, MACROH2A1, MACROH2A2, MAP2K1, MAP2K2, MAPDA, MAPK1, MAPK3, MDM2, MECR, MEP1A, MEP1B, MGRN1, MIB1, MME, MMP1, MMP10, MMP11, MMP12, MMP13, MMP14, MMP15, MMP17, MMP19, MMP2, MMP20, MMP21, MMP23B, MMP24, MMP25, MMP26, MMP27, MMP28, MMP3, MMP7, MMP8, MMP9, MPHOSPH10, MPHOSPH8, MRAS, MT3, MTHFR, MTREX, MUSK, MYCL, MYCN, NARF, NDUFAF5, NDUFS8, NFASC, NT5C, NT5C1A, NT5DC1, NT5DC2, NT5DC3, NUDT21, PAPLN, PAPPA, PCGF2, PDC, PECR, PGR, PHEX, PIK3CA, PJA2, PLRG1, PLS3, PNP, PPAT, PPIE, PPIH, PPIL1, PPIL3, PPP2CA, PPP2CB, PPWD1, PRP4K, PRPF18, PRPF19, PRPF3, PRPF31, PRPF4, PRPF6, PRPF8, PRSS1, PTCH1, PTGR1, PUF60, RAB1A, RAB1B, RAB21, RAB27A, RAB2A, RAB34, RAB5A, RAB6B, RAB8B, RAD18, RAF1, RAP1A, RAP1B, RBBP6, RBM17, RBM22, RBM39, RBM8A, RBMX, RET, RIMS1, RND3, RNF111, RNF123, RNF128, RNF138, RNF144A, RNF144B, RNF149, RNF19B, RNF2, RNF20, RNF25, RNF41, RNF5, RNPEP, RNPS1, RPIA, RRAS, RRAS2, RUNX1, RYR1, RYR2, RYR3, SART1, SCN1B, SCN4A, SCN5A, SCN8A, SDHA, SDHB, SERPINB2, SF1, SF3A1, SF3A2, SF3A3, SF3B1, SF3B2, SF3B3, SF3B4, SFPQ, SHOC2, SHPRH, SLC25A29, SLC35F5, SLU7, SMAD2, SMAD4, SMARCA2, SMARCA4, SMARCA5, SMARCAD1, SMARCC1, SMARCC2, SMNDC1, SNRNP200, SNRNP40, SNRNP70, SNRPA, SNRPA1, SNRPB, SNRPB2, SNRPC, SNRPD1, SNRPD2, SNRPD3, SNTA1, SNTB1, SNTB2, SNU13, SNW1, SOS1, SOS2, SPOCK2, SPOCK3, SPTA1, SPTB, SPTBN2, SPTBN4, SRGAP3, SRRM1, SRRM2, SRSF1, SRSF10, SRSF2, SRSF4, SRSF5, STK36, SUV39H1, SUV39H2, SYF2, TCF4, TFDP1, TFIP11, THOC3, THSD4, THUMPD2, TIMP1, TIMP2, TIMP3, TIMP4, TLL1, TLL2, TMT1B, TNFRSF11B, TNKS, TRA2B, TRAF6, TRHDE, TRIM23, TRIM24, TRIM28, TRMT2A, TRPA1, TRPC1, TRPC3, TRPC4, TRPC5, TRPM1, TRPV1, TRPV2, TRPV5, TRPV6, TXNRD1, TXNRD2, TXNRD3, TYMP, TYMS, U2AF1, U2AF2, UBOX5, UMPS, UPB1, UTRN, VCAN, VEGFA, VTN, WTAP, XAB2, XRN1, ZNRF1, ZNRF2

Column: pone.0181642.s006.xlsx-Sheet2-Unnamed_33
Genes (334): A2M, AARS1, AARS2, ABAT, ABT1, ACAD8, ACADM, ACADS, ACADSB, ACE, ACE2, ACTA1, ADAM10, ADAM15, ADAM17, ADAM21, ADAM8, ADAM9, ADAMDEC1, ADAMTS1, ADAMTS10, ADAMTS12, ADAMTS13, ADAMTS14, ADAMTS15, ADAMTS16, ADAMTS17, ADAMTS18, ADAMTS19, ADAMTS2, ADAMTS20, ADAMTS3, ADAMTS4, ADAMTS5, ADAMTS6, ADAMTS7, ADAMTS8, ADAMTS9, ADAMTSL1, ADAMTSL2, ADAMTSL3, ADAMTSL4, ADAMTSL5, AKT1, AKT2, AMACR, ANPEP, ANXA6, AOC2, APBB1, APLP1, APOA1, APOA2, APOC1, APOE, APP, ASCL1, ASTL, ATF2, BACE1, BEX3, BMP1, BORCS8-MEF2B, C1QTNF3, C2, CABIN1, CACNA1D, CALR, CARM1, CAV1, CBL, CCN2, CCNA2, CCNB1, CD40, CD82, CDH1, CDK1, CLYBL, COLEC12, CPB2, CREB1, CREBBP, CREM, CTNNB1, CUBN, CYP19A1, DAB1, DAB2, DLG4, DPP10, DPP6, DPP8, DPP9, DRD2, ECE1, ECEL1, ECHDC2, ECHS1, EGF, EGR1, EIF4EBP1, ELANE, ELF1, ENPEP, EP300, ERAP1, ETFA, ETFDH, EXOC7, EZR, F8, FAHD1, FAP, FBN1, FHL2, FOLH1, FOS, FURIN, GATA4, GATA5, GATA6, GBE1, GCDH, GLRX, GRIN2B, GSK3B, GULP1, HACL1, HAND1, HAT1, HDAC1, HDAC2, HDAC3, HDAC4, HDAC5, HDAC7, HDAC8, HDAC9, HEXA, HMBS, HMGCL, HMGCLL1, HNRNPD, HRAS, HSP90B1, HSPE1, ITGB1BP1, ITGB2, IVD, JUN, KAT2B, KAT5, KCNA10, KCNA3, KCNA5, KCNB2, KCNC1, KCND1, KCNF1, KCNG2, KCNQ3, KCNS2, KCNV1, KEL, KIF17, LDLR, LDLRAP1, LIPC, LNPEP, LPA, LPL, LRP10, LRP12, LRP2, LRP3, LRP4, LRPAP1, LTF, MAPK7, MAPK8IP1, MAPT, MDM2, MEF2A, MEF2C, MEP1A, MEP1B, MME, MMP1, MMP10, MMP11, MMP12, MMP13, MMP14, MMP15, MMP17, MMP19, MMP2, MMP20, MMP21, MMP23B, MMP24, MMP25, MMP26, MMP27, MMP28, MMP3, MMP7, MMP8, MMP9, MPLKIP, MRPL21, MSN, MTOR, MUTYH, MYC, MYCL, MYCN, MYEF2, MYF5, MYF6, MYOD1, MYOG, NAA30, NAALAD2, NAXD, NCOA2, NCOR2, NEFL, NF2, NFATC1, NFATC2, NID1, NID2, NKX2-5, NOS1AP, NR4A1, NRG1, OCLN, OLR1, PAFAH1B1, PAPLN, PAPPA, PARD6B, PAX3, PAX7, PDGFB, PDGFRB, PHACTR3, PHEX, PISD, PLAT, PLAU, PLAUR, PM20D1, POU2F1, PPARGC1A, PPARGC1B, PPP1CA, PRDM2, PRKCI, PSEN1, PSEN2, RAB5A, RALGAPB, RAP1GAP, RASA1, RBFOX2, RBM14, RDX, RELN, RET, RHEB, RNPEP, ROS1, RPS6, RPS6KB1, SCARF1, SCP2, SERPINA1, SERPINB2, SERPINE1, SHC1, SLC2A1, SMAD1, SMAD5, SMAD9, SORL1, SP1, SPOCK2, SPOCK3, SRF, SRSF2, TCF3, TCF4, TEAD1, THBS1, THBS2, THSD4, TIMP1, TIMP2, TIMP3, TIMP4, TJP1, TLL1, TLL2, TRHDE, TRPC3, TRPC5, TRPM1, TRPM6, TRPM7, TRPV1, TRPV2, TRPV3, TRPV4, TRPV5, TRPV6, TSC2, TTC38, VARS1, VARS2, VCAN, VEGFA, VGLL2, VHL, VLDLR, VTN, YWHAB, YWHAE, YWHAG, YWHAH, YWHAQ, YWHAZ

Column: pone.0181642.s006.xlsx-Sheet2-Unnamed_37
Genes (159): AANAT, ADAM10, ANXA7, APBB1, APC2, APLP1, APLP2, APOE, APP, APRT, AR, ARNT, ARNT2, ASCL1, ASCL3, ATOH1, BCL2, BHLHE40, BHLHE41, BMAL1, BST1, BST2, CAV1, CAV2, CAV3, CD14, CD24, CD48, CD55, CHEK2, CIT, CLASP2, CLOCK, CLU, CNTFR, CNTN1, CREB1, CREBBP, CRY1, CRY2, CRYL1, CSNK1D, CSNK2A2, CYP46A1, DUSP1, DUSP19, DUSP2, DUSP4, DUSP8, EEA1, EFNB1, EP300, EPAS1, EPB41, EPB41L1, ERI3, ESR1, ESR2, EZR, FIGLA, FYN, GFAP, GFRA1, GFRA2, GFRA3, GML, GTF2B, HAND1, HAND2, HES6, HEY1, HEY2, HEYL, HIF1A, HSPA5, HSPD1, HTT, ID2, KAT2B, KCNH2, LBP, LDLRAP1, LSAMP, MAL, MAPK8IP1, MAPT, MDM2, MLXIPL, MSN, MTM1, MTMR1, MTMR12, MTMR14, MTMR2, MTMR6, MTMR9, MXD1, MYC, MYCL, MYF5, MYOD1, NCAM1, NCOA1, NCOA3, NEUROD2, NFIL3, NPAS1, NPAS4, NR1D1, NR1D2, NR3C2, OPCML, PAFAH1B1, PER1, PER2, PER3, PGR, PGRMC1, PIK3C3, PLAUR, PLD1, PLG, PRKCD, PRKCE, PRND, PRPS2, PRPSAP1, PSEN1, PTEN, PTF1A, RARA, RARB, RDX, ROCK1, RORA, RORB, RXRA, SBF1, SCN2A, SHBG, SIM1, SIM2, SPTAN1, SREBF2, STIP1, SYNJ1, SYTL4, TBP, TCF4, TCFL5, TFAP4, TFE3, TFEB, TFEC, THY1, TIMELESS, UMOD, UMPS, VAMP2

Column: pone.0181642.s006.xlsx-Sheet2-Unnamed_41
Genes (67): ALCAM, AZGP1, B2M, CCL5, CD160, CD1A, CD1D, CD2, CD247, CD3D, CD3E, CD3G, CD4, CD48, CD8A, CD8B, CLEC4M, CXCR2, HFE, HLA-A, HLA-DMA, HLA-DMB, HLA-DOA, HLA-DOB, HLA-DPA1, HLA-DPB1, HLA-DQA1, HLA-DQB1, HLA-DQB2, HLA-DRA, HLA-DRB1, HLA-DRB3, HLA-DRB4, HLA-DRB5, HLA-E, HLA-F, HLA-G, ICAM2, ICAM3, IL7R, KIR2DL3, LAG3, LCK, LILRA1, LILRA2, LILRA3, LILRB4, LY9, MET, MICB, MR1, MSLN, NRG2, OPCML, PLXNB1, PTPRC, PTPRU, RAET1E, RAET1G, RAET1L, SEMA4D, SLAMF1, THY1, ULBP1, ULBP2, ULBP3, VSIG2

Column: pone.0181642.s007.xlsx-Sheet1-Unnamed_2
Caption: Genome-Wide Association Studies (GWAS) online catalog were retrieved and were denoted as “at-risk” genes (**S4 Data**)  At-risk genes of HIV and different neurological disorders.At-risk alleles of AIDS and twelve major neurological disorders from GWAS catalog have been listed.(XLSX)  Click here for additional data file
Genes (173): ABCA7, ACMSD, ADAMTS9, AHI1, AJAP1, ANK3, ANKRD55, APOC1, APOE, AS3MT, ASTN2, B3GLCT, BACH2, BATF, BCAS3, BIN1, BST1, BTBD9, BTNL2, C2, C3, CACNA1C, CACNA1G, CACNB2, CAMK1G, CAMSAP2, CASS4, CBLB, CCDC68, CD2AP, CD33, CD58, CD6, CD80, CD86, CDKN2B, CELF1, CETP, CFB, CFH, CFHR4, CFI, CHRM3, CLEC16A, CLMN, CLU, CNNM2, COL10A1, COL11A1, CR1, CRADD, CSMD1, CTNNA2, CYP24A1, DGKQ, DKKL1, DPP6, EOMES, EPHA1, EVI5, EXTL2, FERMT2, FHL5, GAB2, GAK, GBA1, GLIS3, GPR65, HHEX, HLA-A, HLA-B, HLA-C, HLA-DQA1, HLA-DQA2, HLA-DRA, HLA-DRB1, HTRA1, IL12B, IL22RA2, IL2RA, IL7R, INPP5D, IRF8, ITIH3, KIF1B, KIFAP3, LIPC, LRFN2, LRP1, LRRK2, MACROD2, MALT1, MAPK1, MAPT, MEF2C, MEF2D, MEIS1, MERTK, MLANA, MMEL1, MMP16, MPV17L2, MS4A4A, MS4A6A, MTAP, MTHFD1L, MTMR7, MYC, MYO16, NECTIN2, NFKBIZ, NME8, NOTCH4, NPAS2, NSF, NT5C2, OLIG3, PARD3B, PDE7B, PHACTR1, PICALM, PLEK, PLEKHA7, PRDM16, PRNP, PTGER4, PTK2B, PTPRD, RAD51B, RELN, RGS1, RNASEL, SAP30L, SCARB2, SIX1, SLC16A8, SNCA, SOD1, SP140, SRBD1, STAT3, STBD1, STK39, SYK, SYNE1, SYT11, TAGAP, TENM4, TGFBR1, TGM6, THADA, TMCO1, TNFRSF10A, TNFRSF1A, TNFSF14, TNXB, TOMM40, TRA, TRB, TREM2, TRIM33, TRPM8, TSBP1, TSPAN2, UNC13A, VEGFA, ZCWPW1, ZEB2, ZFP36L1, ZMIZ1, ZNF292, ZNF365, ZNF746

Column: pone.0181642.s007.xlsx-Sheet1-Unnamed_3
Genes (141): ABCA7, AGAP2, AHI1, AMPD1, ANK3, ANKRD55, APOC1, APOE, ARMS2, ASTN2, B3GLCT, BACH2, BATF, BCAS3, BST1, BTBD9, BTNL2, BZW2, C3, CACNA1C, CACNA1G, CACNB2, CAMSAP2, CASS4, CBLB, CCDC62, CD2AP, CD33, CD58, CD6, CD86, CELF1, CETP, CFB, CFH, CHRM3, CIMAP1B, CLEC16A, CLMN, CLU, CNNM2, COL11A1, COL8A1, CR1, CRADD, CSMD1, CTNNA2, CYP24A1, DGKQ, DKKL1, DPP6, EVI5, FERMT2, FHL5, FRK, GAB2, GAK, GLIS3, GPR65, HLA-DRA, HTRA1, IL7R, INAVA, INPP5D, ITIH3, KIF1B, KIFAP3, LRP1, LRRK2, MACROD2, MALT1, MAP2K5, MAPK1, MAPT, MCC, MCUB, MEF2D, MEIS1, MERTK, MLANA, MPV17L2, MS4A6A, MTHFD1L, MTMR7, MYO16, NCOA5, NECTIN2, NOTCH4, NSF, NT5C2, PARD3B, PHACTR1, PICALM, PLEKHA7, PRDM16, PRNP, PTK2B, PTPRD, RAB25, RAD51B, RELN, REST, RNASEL, SAP30L, SKIC2, SLC15A2, SLC24A4, SLC2A13, SLC30A7, SLC50A1, SNCA, SP140, SPON1, SRBD1, STAT3, SUGCT, SUSD2, SYK, SYNE1, TENM4, TGFBR1, TGM6, TIAM1, TIMMDC1, TMEM175, TNFRSF1A, TNFSF14, TNXB, TOMM40, TRA, TRB, TREM2, TRIM26, TRPM8, TSBP1, UNC13A, ZCWPW1, ZFP36L1, ZMIZ1, ZNF292, ZNF365

Column: pone.0181642.s004.xlsx-Age_macular_degeneration_HIV-Shared_neighboring_genes_between_AIDS_and_Age_Macular_Degeneration
Caption: infection and each of 12 neurological disorders selected in this study (Fig 1 & **S1 Data**)  Shared neighbouring genes.Shared neighboring genes between AIDS and different neurological disorders.(XLSX)  Click here for additional data file
Genes (246): ADAM10, ADM, AGRP, AGT, AIMP1, AKT1, ANGPT1, ANGPT2, APCS, APOE, APP, BAX, BCL2L1, BMP2, BMP4, BMP5, BPI, BRCA1, C4BPA, C5, CCL11, CCL17, CCL2, CCL20, CCL21, CD14, CD3E, CD40, CD40LG, CD44, CD69, CD80, CDK12, CFLAR, CHGB, CXCL8, DDX17, DDX20, DDX23, DDX24, DDX43, DDX5, DLK1, EBI3, ECE1, EDA2R, EDN1, EFNA1, EFTUD2, EGF, EGFR, EGR1, ELANE, ELAVL1, ENPEP, EPO, ERCC2, ESR2, ETS1, ETS2, EXOSC10, EXOSC5, EXOSC9, FADD, FAS, FASLG, FBN1, FGF1, FGF2, FGF7, FGL2, FLT1, FLT3LG, FOS, FOSL1, FSTL1, GDF10, GHRH, GHRL, GRB2, GRN, HGF, HIF1A, HMOX1, HNRNPLL, HSP90B1, HTT, ICAM1, ICAM2, IFNB1, IFNG, IGF1, IGFBP1, IGFBP2, IHH, IKBKB, IL10, IL11, IL12B, IL15, IL17A, IL17F, IL18, IL18BP, IL1A, IL1B, IL1R1, IL2, IL24, IL26, IL2RA, IL2RG, IL4, IL5, IL6, IL6R, IL7, INS, IRAK1, ITGA5, ITGB1, ITGB2, JAG1, JAK2, JUN, KITLG, LBP, LCK, LDLR, LEP, LIF, LIPE, LPL, LRPAP1, LSM2, LTA, LTBP2, LTBP4, LTK, MAP2K1, MAPK1, MAPK3, MBTPS1, MCL1, MIF, MMP10, MMP12, MMP13, MMP14, MMP17, MMP2, MMP3, MMP7, MMP8, MPDZ, MTREX, MYC, MYD88, NFATC1, NFATC2, NFATC3, NFKBIA, NFX1, NGF, NOS2, NOS3, NPY, NRG1, OSM, PAPPA, PARD6A, PARD6B, PDGFA, PF4, PIAS1, PLAU, PLG, PMCH, PML, POMC, POU2F1, PRL, PROC, PROK1, PRP4K, PRPF4, PRPF8, PSEN1, PTGS1, PTGS2, PTHLH, PTK2, PTX3, PUF60, RAC1, RBM8A, REN, RIPK1, RNPS1, RUNX2, SELE, SELL, SERPINE1, SF3A1, SF3B4, SLURP1, SMAD6, SNU13, SP1, SST, STAT1, STAT3, SUMO1, SYT1, TAC3, TAP1, TBP, TGFA, TGFB1, TGFB2, TGFB3, TIMP1, TIMP2, TIMP3, TIMP4, TJP1, TLR2, TLR4, TNFRSF10B, TNFRSF11A, TNFRSF11B, TNFRSF19, TNFRSF4, TNFSF10, TNFSF11, TNFSF13B, TNFSF15, TP53, TRADD, TYMP, U2AF1, U2AF2, VCAM1, VEGFC, WNT10B, XIAP

Column: pone.0181642.s004.xlsx-Alzheimers_and_HIV-Shared_neighboring_genes_between_AIDS_and_Alzheimer_s_Disease
Genes (198): ACE, ADIPOQ, AGT, AKT1, ALB, APCS, APOC3, APP, BCL2, BIRC2, BIRC3, BRCA1, C5, CASP2, CASP3, CASP7, CASP8, CASP9, CCL19, CCL2, CCL3, CCL4, CCL7, CD14, CD1A, CD1D, CD36, CD3E, CD4, CD40, CD44, CD59, CD68, CD69, CD74, CD80, CD83, CD86, CD8A, CFB, CFLAR, CHUK, COPS5, CP, CPSF6, CREB1, CRH, CTTN, CX3CL1, CXCL12, CXCL13, CXCL2, CXCL3, CXCR4, CYLD, DAXX, DNAH11, DYNC1H1, DYNLL2, EDN1, EFNA1, EFTUD2, EGF, EGFR, ESR2, EXOSC9, FADD, FASLG, FBN1, FGF2, FLT1, FOS, GHRH, GRB2, HLA-A, HLA-DMA, HLA-DOA, HLA-DOB, HLA-DPA1, HLA-DPB1, HLA-DQA1, HLA-DQA2, HLA-DQB1, HLA-DQB2, HLA-DRA, HLA-DRB3, HLA-DRB4, HLA-E, HNRNPLL, HSP90B1, HTT, ICAM1, IFNG, IGF1, IKBKB, IKBKG, IL10, IL12B, IL17A, IL1A, IL1B, IL23A, IL4, IL5, IL6, IL6R, IL7, IL7R, INS, IRAK1, IRS1, ITGAL, ITGAM, ITGB2, JAK2, JUN, KIR2DL1, LCK, LDLR, LEP, LIPE, LPL, LTBP4, LTK, MALT1, MAP2K1, MAPK1, MAPK3, MYC, MYD88, NFKB1, NFKB2, NFKBIA, NFKBIB, NFKBIE, NGF, NOD2, NOS2, NRG1, OLR1, PALS1, PDE4B, PDE4D, PF4, PLG, PMCH, POMC, PSEN1, PTGS1, PTK2, PTPRC, PUF60, RASA1, RBM39, REL, RELA, RELB, REN, RIPK1, RIPK2, S100A8, SELE, SERPINE1, SH2B3, SLC2A1, SNRPF, SNRPG, SNU13, SP1, SPP1, SRSF4, SRSF5, SST, STAT1, STAT3, SYK, SYT1, TBP, TGFA, TGFB1, TGFB2, TIA1, TIAL1, TJP1, TLR2, TLR6, TNFRSF11A, TNFRSF11B, TNFRSF1A, TNFRSF1B, TNFSF10, TP53, TRADD, TRAF1, TYROBP, U2AF1, VCAM1, VEGFA

Column: pone.0181642.s004.xlsx-Parkinson_HIV-Shared_neighboring_genes_between_AIDS_and_Parkinson_s_Disease
Genes (96): ACTB, ADAM10, AKT1, APAF1, APOE, APP, AZGP1, B2M, BCAM, CASP3, CASP7, CASP8, CCL19, CD14, CD1A, CD1D, CD36, CD38, CD3E, CD4, CD40, CD68, CD74, CD79A, CD83, CD86, CDK12, CDK2, CHUK, CSF1R, CXCR4, EGFR, EIF2AK2, FAS, GRB2, GRK2, HFE, HLA-A, HLA-DMA, HLA-DMB, HLA-DOA, HLA-DOB, HLA-DPA1, HLA-DPB1, HLA-DQA1, HLA-DQA2, HLA-DQB1, HLA-DQB2, HLA-DRB1, HLA-DRB3, HLA-DRB4, HLA-E, HLA-F, HLA-G, HTT, IKBKB, IKBKE, IRAK1, IRAK3, IRAK4, KLC3, LSM7, LY75, MAP2K1, MAP3K12, MAP3K14, MAP3K7, MAP3K8, MAPK1, MAPK14, MAPK3, MAPK9, MAPKAPK2, MPO, MR1, NOS3, PRP4K, RAET1E, RAET1G, RAET1L, RASA1, RB1, RELT, RIPK1, RIPK2, RIPK3, SMPD1, SYK, SYT1, TAOK2, TRAF6, TTK, UGCG, ULBP1, ULBP2, ULBP3

Column: pone.0181642.s004.xlsx-Multiple_Sclerosis_and_HIV-Shared_neighboring_genes_between_AIDS_and_Multiple_Sclerosis
Genes (379): ACE, ADAM11, ADAM9, ADCYAP1, AGT, AIMP1, AIRE, AKT1, ANXA5, APAF1, APOE, ATF2, B2M, BABAM2, BAG4, BCAM, BCL10, BCL2, BCL2L1, BCL2L11, BCL3, BIRC2, BIRC3, BLNK, BMP2, BRCA1, C5, C5AR1, CASP2, CASP3, CASP7, CASP8, CASP9, CCL11, CCL17, CCL19, CCL2, CCL20, CCL21, CCL22, CCL24, CCL26, CCL3, CCL4, CCL5, CCL7, CD14, CD1D, CD27, CD274, CD36, CD3E, CD4, CD40LG, CD44, CD59, CD68, CD69, CD70, CD74, CD79A, CD83, CD8A, CDK12, CDK2, CFB, CFLAR, CHUK, CIITA, CREB1, CRP, CSF1R, CSF2, CSF3, CXCL1, CXCL10, CXCL11, CXCL12, CXCL13, CXCL2, CXCL3, CXCL5, CXCL6, CXCL8, CXCL9, CXCR3, CXCR4, CXCR5, CYBB, CYLD, DAXX, DCT, DDX18, DHX15, DNAH11, DNAH17, DNAI1, DYNC1H1, DYNC1I2, EBI3, ECE1, EDA, EDA2R, EDAR, EDN1, EFTUD2, EGF, EGFR, EGR1, EIF2AK2, ELANE, EPO, ESR2, ETS1, ETS2, F2RL1, FADD, FANCD2, FAS, FASLG, FBN1, FCGRT, FGF1, FGF2, FLT1, FLT3LG, FN1, FOS, FOSL1, GHR, GHRH, GRB2, GRK2, HFE, HGF, HIF1A, HLA-DMA, HLA-DMB, HLA-DOA, HLA-DOB, HLA-DPA1, HLA-DPB1, HLA-F, HLA-G, HNRNPU, ICAM1, ICAM2, ICOS, ICOSLG, IER3, IFNAR2, IFNB1, IFNG, IFNGR1, IFNGR2, IGF1, IKBKB, IKBKE, IKBKG, IL10, IL10RA, IL11, IL12A, IL12RB1, IL13RA2, IL15, IL16, IL17A, IL17F, IL18, IL18BP, IL19, IL1A, IL1B, IL1R1, IL2, IL21, IL22, IL23A, IL23R, IL24, IL2RG, IL4, IL4R, IL5, IL6, IL6R, IL7, IL9, INS, IRAK1, IRAK3, IRAK4, IRF1, IRF3, IRF7, IRS1, ITGA5, ITGAL, ITGAM, ITGB1, ITGB2, JAG1, JAK2, JUN, KIR2DL1, KIR2DS2, KITLG, KLC3, KLRD1, LBP, LCK, LDLR, LEP, LIF, LILRB1, LIPE, LRPAP1, LTA, LTBP4, LTBR, LTK, LY75, MADCAM1, MAP2K1, MAP3K14, MAP3K7, MAP3K8, MAPK14, MAPK3, MAPK9, MAPKAPK2, MBL2, MCL1, MDM2, MICA, MIF, MMP10, MMP2, MMP3, MOG, MR1, MST1R, MTREX, MYD88, NFATC1, NFATC2, NFKB1, NFKB2, NFKBIA, NFKBIB, NFKBIE, NFX1, NGF, NKX2-1, NOD2, NOS2, NOTCH4, NR4A1, NRG1, NSMAF, NTAN1, OLR1, OSM, PARP1, PDGFA, PHEX, PIAS1, PMCH, PML, POMC, PPBP, PRL, PRP4K, PTGS2, PTK2, PTPRC, RAC1, RAET1E, RAET1G, RAET1L, RAG2, RALBP1, RASA1, RB1, RBM45, REL, RELA, RELB, RIPK1, RIPK2, RIPK3, RUNX2, S100A10, S100A8, S100A9, SELE, SELL, SELP, SERPINE1, SF3B3, SH2B3, SLC11A1, SLC28A1, SLC5A5, SLC7A2, SMAD6, SMPD2, SOCS1, SOCS3, SP1, SPN, SPP1, SST, STAT1, STAT2, STAT4, STAT6, SUMO1, SYK, SYT1, TANK, TAOK2, TAP1, TAP2, TBP, TBX21, TEC, TFRC, TGFA, TGFB1, TGFB2, TGFB3, THBD, TIMP1, TK1, TLR1, TLR2, TLR3, TLR4, TLR5, TLR6, TLR7, TNFRSF10B, TNFRSF11A, TNFRSF11B, TNFRSF13B, TNFRSF13C, TNFRSF17, TNFRSF18, TNFRSF19, TNFRSF1B, TNFRSF25, TNFRSF4, TNFRSF8, TNFRSF9, TNFSF10, TNFSF11, TNFSF13B, TNFSF15, TNFSF18, TNFSF4, TNFSF8, TNFSF9, TP53, TRAF1, TRAF2, TRAF3, TRAF4, TRAF5, TRAF6, TSLP, TYRO3, TYROBP, ULBP1, ULBP2, ULBP3, VEGFA, XIAP

Column: pone.0181642.s004.xlsx-Autism-Autism_spectrum_HIV-Shared_neighboring_genes_between_AIDS_and_Autism-Autism_Spectrum
Genes (109): ADAM10, ADAM17, ADAM9, ALYREF, AQR, BCL2, BRCA1, C5, CACTIN, CDC40, CDC5L, COL6A1, CPSF6, CRNKL1, CWC15, CWC22, DDX17, DDX23, DDX41, DDX5, DHX15, DHX38, DHX8, EFTUD2, EIF4A3, ENPEP, ESR2, FADD, FAS, ISY1, LSM2, LSM4, LSM7, MAP2K1, MAPK1, MAPK3, MDM2, MMP10, MMP12, MMP13, MMP14, MMP15, MMP17, MMP2, MMP3, MMP7, MMP8, MTREX, NUDT21, PAPPA, PHEX, PLRG1, PPIE, PPIH, PPIL1, PPIL3, PPWD1, PRP4K, PRPF18, PRPF19, PRPF3, PRPF31, PRPF4, PRPF6, PRPF8, PUF60, RBM17, RBM22, RBM39, SART1, SERPINB2, SF1, SF3A1, SF3A2, SF3A3, SF3B1, SF3B2, SF3B3, SF3B4, SMNDC1, SNRNP200, SNRNP40, SNRNP70, SNRPA, SNRPA1, SNRPB, SNRPB2, SNRPC, SRRM1, SRRM2, SRSF1, SRSF2, SRSF4, SRSF5, SYF2, TFIP11, THOC3, TIMP1, TIMP2, TIMP3, TIMP4, TNFRSF11B, TRAF6, TRPC1, TYMP, U2AF1, U2AF2, VEGFA, XAB2

Column: pone.0181642.s004.xlsx-Migrane_HIV-Shared_neighboring_genes_between_AIDS_and_Migrane
Genes (60): ACE, ADAM10, ADAM17, ADAM9, AKT1, APOE, APP, ATF2, CCN2, CD40, CREB1, CYP19A1, ECE1, EGF, EGR1, ELANE, ENPEP, FBN1, FOS, HSP90B1, ITGB2, JUN, LDLR, LPL, MDM2, MMP10, MMP12, MMP13, MMP14, MMP15, MMP17, MMP2, MMP3, MMP7, MMP8, MYC, NFATC1, NFATC2, NR4A1, NRG1, OLR1, PAPPA, PARD6B, PHEX, PLAU, POU2F1, PSEN1, RASA1, SERPINA1, SERPINB2, SERPINE1, SLC2A1, SP1, SRSF2, TIMP1, TIMP2, TIMP3, TIMP4, TJP1, VEGFA

Column: pone.0181642.s004.xlsx-Amyotrophic_lat_sclerosis_HIV-Shared_neighboring_genes_between_AIDS_and_Amyotrophic_Lateral_Sclerosis
Genes (58): AKT1, APP, BCL2, CDK12, CDK2, CHUK, CP, CSF1, CSF2, DAXX, EGFR, EIF2AK2, FADD, FAS, FASLG, FLT3LG, GRK2, HIF1A, IFNAR2, IFNB1, IFNG, IKBKB, IKBKE, IL10, IL12B, IL19, IL22, IL24, IL26, IL6, IRAK1, IRAK3, IRAK4, KLC3, MAP2K1, MAP3K12, MAP3K14, MAP3K7, MAP3K8, MAPK1, MAPK14, MAPK3, MAPK9, MAPKAPK2, NFATC1, NFKBIA, NR4A1, OSM, PRP4K, RIPK1, RIPK2, RIPK3, SOD2, SP1, STK39, TAOK2, TTK, VEGFA

Column: pone.0181642.s004.xlsx-vascular_dementia_HIV-Shared_neighboring_genes_between_AIDS_and_Vascular_Dementia
Genes (54): AGT, AKT1, CD3E, CD4, CD69, CD79A, CHUK, CXCL12, CXCR4, FASLG, GRB2, HNRNPU, ICAM2, IFNG, IKBKB, IKBKE, IL10, IL12B, IL15, IL2, IL4, IL6, IRAK1, IRS1, ITGA5, ITGAL, ITGAM, ITGB2, JAK2, JUN, KITLG, LCK, LTK, MAP2K1, MAP3K14, MAPK1, MAPK14, MAPK3, PMCH, PTK2, PTPRC, RAC1, RAG2, RASA1, SH2B3, SLA, STAT1, STAT3, STAT4, STAT6, TLR4, TNFSF11, TRAF6, TYROBP

Column: pone.0181642.s004.xlsx-Glaucoma_HIV-Shared_neighboring_genes_between_AIDS_and_Glaucoma
Genes (45): ABCB1, AKT1, ANXA2, APP, BGN, BMP2, BMP4, BRCA1, CD36, CD4, CD40, CHI3L1, COL1A1, COL1A2, COL3A1, COL6A1, EDNRB, EGFR, FBN1, GRK2, HMOX1, ICAM2, IRS1, LDLR, MAPK3, MMP14, MYC, NKX2-1, NOS2, NOS3, OLR1, PTGS1, PTGS2, PTK2, RAC1, RASA1, RB1, SOX9, SP1, TFRC, TNFRSF1B, TRADD, TRAF6, TRPC1, VEGFA

Column: pone.0181642.s004.xlsx-Nacrolepsy_HIV-Shared_neighboring_genes_between_AIDS_and_Nacrolepsy
Genes (37): AZGP1, B2M, CCL5, CD1A, CD1D, CD3E, CD4, CD8A, CXCR2, HFE, HLA-A, HLA-DMA, HLA-DMB, HLA-DOA, HLA-DOB, HLA-DPA1, HLA-DPB1, HLA-DQA1, HLA-DQB1, HLA-DQB2, HLA-DRB1, HLA-DRB3, HLA-DRB4, HLA-E, HLA-F, HLA-G, ICAM2, IL7R, LCK, MR1, PTPRC, RAET1E, RAET1G, RAET1L, ULBP1, ULBP2, ULBP3

Column: pone.0181642.s004.xlsx-Restless_leg_syndrome_HIV-Shared_neighboring_genes_between_AIDS_and_Restless_Leg_Syndrome
Genes (26): AKT1, BAD, CDK12, CSF1R, EGFR, FLT1, HIF1A, IKBKE, IRAK1, IRAK3, IRAK4, JUN, LCK, MAP3K14, MAP3K7, MAPK1, MAPK14, MAPK3, MAPK9, NKX2-1, PARD6A, PML, PRP4K, PTPRC, STAT3, TAOK2

Column: pone.0181642.s004.xlsx-Creutzfeldt-Jakob_disease_HIV-Shared_neighboring_genes_between_AIDS_and_Creutzfeldt-Jakob_Disease
Genes (15): ADAM10, APOE, APP, BCL2, CD14, DUSP1, ESR2, HIF1A, HTT, LBP, MDM2, MYC, PLG, PSEN1, TBP
